Paper: PMC5498634
Source: Rummagene, which extracts columns of genes from supplementary tables. Genes are given as human symbols even where the study used another organism, and not in the table's order.

Column: 41598_2017_Article_3493.nxml--Gene_symbol
Caption: We undertook a microarray analysis of FR-treated ARPE-**1**  Microarray data pre- and post-FR treatment showing 40 of the most up- and down-regulated genes and their fold change in response to FR versus control treatment. AnxA8 was one of the most down-regulated genes, while AnxA7 was almost unchanged. The neuronal marker calretinin was up-regulated in FR-treated ARPE-19 cellsUPK3BEDN2FGF18C5orf23IGFBP5ANXA8NPR3TRHDEC1orf198FSCN1ID4FZD1RPL24RAB17COBLL1KRTPPME1CASP4SDC2Col18A1ANXA7CALB2TFPI2ALDH2IFI44FGF13ASNSPSAT1GLAABLIM3PLAUNTNG1SQSTM1HMGA2NRP1ABCA1IL8IL18IL13RA2POPCD3
Genes (33): TRHDE, IL13RA2, RPL24, GLA, FGF18, ID4, PPME1, HMGA2, ALDH2, SQSTM1, NTNG1, IGFBP5, UPK3B, FZD1, CXCL8, NRP1, FSCN1, ABLIM3, IFI44, PLAU, ABCA1, IL18, PSAT1, ASNS, NPR3, EDN2, FGF13, TFPI2, C1orf198, CASP4, RAB17, SDC2, COBLL1
